Paper: PMC11849548
Gene lists read by software from the paper's tables and supplementary files (Rummagene). Names were converted to human gene symbols, whatever the organism studied; row order is not kept.

Column: Beilstein_J_Org_Chem-21-407-s001.pdf-4-C1
Genes (10): C12orf57 C2 C3 C4A C5 C6 C7 C9 F3 HMX1
